Gene lists read by software from the paper's tables and supplementary files (Rummagene). Names were converted to human gene symbols, whatever the organism studied; row order is not kept.

Genes (947): A4GALT, ABCA2, ACE, ACHE, ACP2, ACYP1, ACYP2, ADA2, ADAM10, ADAM11, ADAM22, ADAM23, ADAM28, ADAM9, ADAMTS1, ADAMTS3, ADAMTS4, ADAMTSL2, ADCYAP1, ADGRB1, ADGRB2, ADGRB3, ADGRL1, ADGRL3, ADM, AEBP1, AGA, AGRN, AJAP1, ALCAM, ALDH1A1, ALDH2, ALDOB, ALDOC, AMY1A, AMY2A, ANGPTL2, ANGPTL7, ANTXR1, AP2A2, AP2B1, APOC1, APOC2, AQP4, ARHGEF18, ARMH4, ARSA, ARSG, ART3, ASAH1, ASPH, ASTN1, ATOX1, ATP1A3, ATP1B2, ATP6AP2, ATRN, ATRNL1, AXL, B3GALNT1, B3GAT3, B3GNT2, B4GALT1, B4GALT5, B4GAT1, BASP1, BCAM, BCHE, BCKDK, BDNF, BGLAP, BLMH, BMP1, BMPR2, BPNT2, BSG, BTD, C11orf87, C16orf89, C1QA, C1QB, C1QC, C1QL3, C1QTNF3, C1QTNF4, C1QTNF5, C1R, C1S, C1orf56, C4A, C7, CA10, CA11, CA4, CACHD1, CACNA2D1, CACNA2D2, CACNA2D3, CADM1, CADM2, CADM3, CALB1, CALB2, CALM1, CALML5, CALY, CAMK2A, CAMK2B, CAMK2D, CAMK2G, CANT1, CANX, CARTPT, CBLN1, CBLN2, CBLN3, CBLN4, CBR1, CCDC126, CCDC40, CCER2, CCK, CCN2, CD109, CD14, CD163, CD200, CD248, CD320, CD44, CD55, CD58, CD59, CD99L2, CDH10, CDH11, CDH12, CDH13, CDH15, CDH18, CDH20, CDH22, CDH23, CDH4, CDH6, CDH7, CDH8, CDH9, CELSR2, CEND1, CENPF, CGREF1, CHAD, CHI3L1, CHI3L2, CHID1, CHRD, CHRDL1, CHST10, CHST12, CHST15, CLASRP, CLMP, CLN5, CLSTN2, CLSTN3, CLUL1, CNDP1, CNPY2, CNR1, CNTFR, CNTN3, CNTN4, CNTN6, CNTNAP2, CNTNAP4, CNTNAP5, COL11A1, COL14A1, COL15A1, COL16A1, COL18A1, COL1A2, COL3A1, COL6A1, COL6A3, COLEC12, CORO1A, COTL1, CPAMD8, CPB1, CPD, CPLX2, CPN1, CPPED1, CRELD1, CRISPLD1, CRP, CRYM, CSF1, CSF2RA, CSMD2, CSPG4, CSPG5, CSTA, CSTB, CTBS, CTHRC1, CTSF, CTSH, CTSK, CTSO, CTSV, CUTA, CXADR, CXCL14, DAG1, DCC, DCD, DDAH1, DDB1, DDR1, DDT, DEFB1, DGCR2, DHRS9, DIPK1C, DIPK2B, DLD, DLK2, DLST, DNAH5, DNAJC3, DNASE2, DNER, DOCK10, DPP10, DPP6, DPP7, DPT, DPYSL2, DRAXIN, DSG2, DTD1, ECM2, EFCAB14, EFEMP1, EFEMP2, EFNA1, EFNA3, EFNA5, EFNB1, EFNB2, EHBP1L1, EIF4B, EIF4G3, EMILIN1, ENDOD1, ENO2, ENPP4, ENPP5, ENPP6, EPHA10, EPHA4, EPHA5, EPHA7, EPHB2, EPHB6, ERAP1, ERAP2, ERBB4, ERP44, ESAM, ESD, EXTL2, EZR, FABP7, FAIM2, FAM171A1, FAM174A, FAM177A1, FAM20B, FAM20C, FAM234B, FAP, FAT2, FBLN2, FBLN5, FBLN7, FBN2, FCGBP, FCGR2A, FCGR2C, FCGR3A, FCGR3B, FGFR1, FGFR2, FGFR3, FGL2, FITM1, FKBP1A, FMOD, FOLR1, FOLR2, FOLR3, FRMPD1, FRRS1L, FRZB, FSCN1, FSTL1, FSTL3, FSTL4, FSTL5, FUCA1, FUCA2, FURIN, FXYD6, GAA, GABARAP, GABARAPL1, GABARAPL2, GALC, GALNS, GALNT1, GALNT10, GALNT13, GALNT16, GALNT17, GALNT18, GALNT2, GALNT6, GALNT7, GANAB, GAP43, GAPDHS, GAS6, GASK1B, GDA, GDF11, GDI1, GFAP, GFRA2, GFRA3, GGCT, GGH, GINM1, GLA, GLDN, GLG1, GLOD4, GLRX, GMFB, GMFG, GNPTG, GNS, GOLIM4, GOLM1, GOLM2, GOT2, GPC1, GPC4, GPC5, GPR158, GPR37, GPR37L1, GPRC5B, GPX5, GPX6, GRIA2, GRIA4, GRP, GSR, GSS, GSTO1, HAPLN2, HAVCR2, HBA1, HBD, HBZ, HDHD2, HEG1, HEPACAM, HEXA, HFE, HJV, HK1, HLA-DQA2, HLA-DRA, HLA-G, HPRT1, HS6ST1, HS6ST2, HS6ST3, HSP90B1, HSPA13, HSPA2, HSPA9, HSPE1, HTRA1, HYAL1, HYOU1, ICAM2, ICAM5, ICOSLG, IDS, IFI30, IFI6, IFNAR1, IFNAR2, IGF1, IGF2R, IGFBP3, IGFBP5, IGFBP6, IGLON5, IGSF1, IGSF21, IGSF8, IL18BP, IL1RAPL1, IL6R, IL6ST, IMPA1, ISLR, ISLR2, ITGA7, ITIH5, ITM2B, JAG1, JAM2, JAM3, KCTD12, KDM2A, KIAA0319, KIAA1549L, KIT, KITLG, KLK6, KRT1, KRT12, KRT16, KRT18, KRT2, KRT222, KRT24, KRT26, KRT31, KRT5, KRT86, KRT9, L1CAM, LAIR1, LAIR2, LAMA2, LAMA4, LAMA5, LAMB1, LAMB2, LAMC1, LAMC3, LAMP1, LAMP2, LAMP5, LCAT, LDHAL6A, LDHC, LFNG, LGALS3, LILRB4, LIMA1, LINGO1, LIPA, LMAN1, LMAN2, LPL, LRP1, LRP11, LRP1B, LRRC4, LRRC4B, LRRTM2, LRRTM4, LRTM2, LSR, LTA4H, LTBP1, LTBP2, LTBP4, LTF, LUZP2, LYNX1, LYVE1, LYZ, MAG, MAN1A1, MAN1A2, MAN1B1, MAN1C1, MAN2A1, MAN2A2, MAN2B2, MANBA, MANEAL, MANF, MANSC1, MAPT, MARCKS, MASP1, MATN3, MCAM, MDGA2, MDK, MED16, MEGF10, MEGF8, MEGF9, MELTF, MERTK, MFAP4, MFGE8, MGAT1, MGAT2, MGAT3, MGAT5, MIA3, MINPP1, MLEC, MMP11, MMP17, MMP2, MMP7, MMRN2, MOG, MPZ, MRC2, MSLN, MSTN, MT1A, MT1B, MT1E, MT1F, MT1G, MT1H, MT1M, MT1X, MT2A, MT3, MXRA7, MYDGF, NAGA, NAXE, NCAM2, NCAN, NCSTN, NDRG2, NDRG4, NECTIN1, NECTIN2, NEDD8, NEFL, NEGR1, NELL1, NENF, NEO1, NETO1, NEU1, NFASC, NICOL1, NID1, NIF3L1, NLGN1, NLGN2, NLGN3, NLGN4X, NLGN4Y, NOTCH1, NOTCH2, NPDC1, NPEPPS, NPHP1, NPM1, NPTN, NPTX2, NPY, NRG3, NRGN, NRN1, NRP1, NRXN1, NRXN2, NRXN3, NSF, NSG1, NTNG1, NTRK2, NTRK3, NUCB2, NUTF2, NXPH1, NXPH2, NXPH3, NXPH4, OAF, OLFM1, OLFM2, OLFML2A, OLFML3, OMD, OMG, OPCML, OR2AG1, OR2AG2, OSCAR, OSMR, P4HB, PALM, PALM2AKAP2, PAPLN, PBXIP1, PCDH1, PCDH10, PCDH12, PCDH17, PCDH7, PCDH8, PCDH9, PCDHAC2, PCDHGA11, PCDHGA12, PCDHGA7, PCDHGC3, PCDHGC5, PCMT1, PCP4, PCSK1, PCSK2, PCSK5, PCSK6, PCYOX1, PDCD6IP, PDGFA, PDGFB, PDGFD, PDGFRB, PDIA6, PEA15, PEBP4, PEPD, PGAM4, PGK2, PGLS, PGM1, PGRMC1, PGRMC2, PHLDB3, PI16, PIANP, PILRA, PIP, PITHD1, PLA1A, PLA2G15, PLAUR, PLBD2, PLD3, PLD4, PLD5, PLEKHB1, PLXDC1, PLXDC2, PLXNA2, PLXNA4, PLXNB1, PLXNB2, PLXNB3, PNOC, PODXL2, POMGNT1, PPBP, PPIAL4A, PPIAL4C, PPIAL4D, PPIAL4E, PPIAL4G, PPIB, PPIC, PPP1R1B, PPP5C, PPT1, PRCP, PRDX4, PRELP, PREP, PRKAR1A, PRKCSH, PROCR, PRRT2, PRRT3, PRSS2, PTGR3, PTN, PTPRD, PTPRF, PTPRG, PTPRJ, PTPRK, PTPRM, PTPRN, PTPRR, PTPRS, PTPRZ1, PVR, QDPR, QPCT, QSOX2, RAB10, RAB15, RAB1A, RAB1B, RAB35, RAB8A, RAB8B, RAD23B, RARRES2, RBP3, RCN1, RCN2, RECK, RELT, RGMA, RGMB, RIDA, RNASE1, RNASE2, RNASE6, RNASET2, RNF13, ROBO1, ROBO2, ROBO4, RPN2, RPS27A, RTN1, RTN4R, RTN4RL1, RTN4RL2, S100A1, S100B, SAA1, SAA2, SAA4, SCN2B, SCN3B, SCN4B, SCUBE1, SDF4, SEC62, SEL1L, SELENOM, SEMA3A, SEMA3B, SEMA3C, SEMA3G, SEMA4B, SEMA4C, SEMA6A, SEMA6D, SERPINB6, SERPINE2, SERPINI1, SEZ6, SEZ6L, SF3A1, SFRP4, SGCE, SH3BGRL, SH3BGRL3, SHISA4, SHISA5, SHISA6, SHISA7, SHISA8, SIAE, SIGLEC14, SIGLEC5, SIL1, SIRPB1, SIRPG, SKP1, SLC38A10, SLC39A10, SLC39A12, SLC3A2, SLC6A1, SLC6A11, SLIT1, SLITRK1, SLITRK3, SLITRK4, SLITRK5, SLPI, SMOC1, SMPD1, SMPDL3A, SMPDL3B, SNCA, SNCB, SNCG, SNED1, SOD2, SORCS1, SORCS2, SORCS3, SORL1, SORT1, SPARC, SPINK2, SPINK6, SPINT2, SPOCK1, SPOCK2, SPOCK3, SPON1, SPRING1, SPRN, SRGN, SRPX, ST6GAL2, ST6GALNAC1, ST8SIA3, ST8SIA5, STK31, STMN1, STMN2, STMN3, STMN4, STX12, STYK1, SULF2, SUMO2, SUMO3, SUMO4, SUSD5, SYT1, SYT2, SYT4, SYT7, TAC3, TAFA1, TAFA2, TAFA4, TAFA5, TAGLN3, TALDO1, TATDN1, TBCA, TEX15, TGFBI, TGFBR2, TGFBR3, TGOLN2, THBS2, THBS4, TIE1, TIMP2, TIMP4, TK2, TLL1, TLL2, TMCC1, TMED7, TMEFF1, TMEM132A, TMEM132B, TMEM132C, TMEM132D, TMEM132E, TMEM178A, TMEM245, TMEM25, TMPRSS5, TMSB10, TMSB4Y, TNC, TNFRSF1A, TNFRSF21, TNFSF13B, TNR, TNXB, TPBG, TPD52, TPP1, TPST1, TREM2, TRHDE, TTLL6, TWF2, TWSG1, TXN, TXNDC5, TYRO3, UBA52, UBB, UBE2N, UBE2NL, UBE2V1, UBE2V2, UBQLN1, UCHL1, UGT8, UIMC1, ULBP2, UNC5C, UNC5D, UQCC4, USH2A, VAMP1, VAMP2, VAMP3, VAPA, VAPB, VASN, VAT1L, VCAM1, VCAN, VIT, VLDLR, VSIG4, VSTM2A, VSTM2B, VWA1, VWA7, VWC2, WBP2, WDR11, WFDC1, WFDC2, WFIKKN1, WFIKKN2, WSCD1, XPNPEP1, XXYLT1, YIPF3, YWHAB, YWHAH, YWHAZ, ZP2
Column: 40478_2022_1398_MOESM7_ESM.xlsx-All_proteins-Unnamed_47

Genes (17): A2M, AGT, CNTN1, CNTN2, CPQ, CTSZ, DKK3, FAM3C, FN1, HEXB, MAN2B1, NELL2, NTM, PIK3IP1, PTGDS, SERPING1, SPARCL1
Column: 40478_2022_1398_MOESM7_ESM.xlsx-Significant_proteins-Unnamed_4

Genes (16): AMBP, ANXA2, ANXA5, ATP5F1A, ATP5F1B, CALM3, CFL1, DCN, GPX3, HSPA5, ITIH1, ITIH4, LGALS1, LMNA, LUM, PDIA3
Column: 40478_2022_1398_MOESM7_ESM.xlsx-Significant_proteins-Unnamed_5

Genes (15): C1QTNF1, CA1, CA2, CA3, CKM, GPLD1, HBA1, HBB, HBD, HBZ, MB, NPTX2, PLXNA1, S100A4, ZNF648
Column: 40478_2022_1398_MOESM7_ESM.xlsx-Significant_proteins-Unnamed_6; 40478_2022_1398_MOESM7_ESM.xlsx-Significant_proteins-Unnamed_30

Genes (156): ALDOA, ALDOC, AP2B1, APLP2, APP, ATOX1, BASP1, BLMH, CALM1, CAMK2A, CAMK2D, CD44, CHI3L1, CHRD, COL15A1, COLEC12, COTL1, CPLX2, CSTB, CXCL16, CYCS, DBI, DDAH1, DLD, ECM2, EFEMP1, EMILIN1, ENO1, ENO2, EPDR1, FABP3, FABP7, FBLN7, FCGR3A, FCGR3B, FKBP1A, FRZB, GAP43, GAPDHS, GDA, GDI1, GGCT, GLRX, GMFB, GMFG, GOT1, GOT2, GPI, GSR, GSS, HK1, HPRT1, HSPA8, HSPA9, HSPE1, HTRA1, IMPA1, KCTD12, L1CAM, LAIR1, LAIR2, LAMP1, LAMP2, LDHA, LDHAL6A, LDHB, LDHC, LIPA, LMAN1, LRP1, MAG, MAPT, MARCKS, MASP1, MDH1, MDH2, MGAT5, MIA3, MIF, MMP14, NAXE, NDRG4, NEFL, NPC2, NRGN, NUTF2, OMD, PALM, PARK7, PCSK1N, PEBP1, PGAM4, PGK1, PGK2, PKM, PLD3, PLXDC2, PLXNA2, PMP2, PPIA, PPIAL4A, PPIAL4C, PPIAL4D, PPIAL4E, PPIAL4G, PRRT2, PTN, RNASET2, RPS27A, RTN1, SH3BGRL, SH3BGRL3, SHISA4, SMOC1, SNCG, SOD1, SOD2, SORCS2, SPOCK2, SPON1, SPP1, ST8SIA3, STMN1, STMN2, STX12, SYT1, SYT2, TAGLN3, TBCA, THBS4, TK2, TMEM132A, TMSB10, TMSB4X, TMSB4Y, TNFRSF1A, TPD52, TPI1, TXN, UBA52, UBB, UBC, UBE2N, UBE2V1, UCHL1, VAPA, VAPB, VASN, VSIG4, WBP2, WDR11, YWHAB, YWHAE, YWHAG, YWHAH, YWHAZ
Column: 40478_2022_1398_MOESM7_ESM.xlsx-Significant_proteins-Unnamed_7

Genes (8): CNTN1, CTSB, FAM3C, NELL2, NTM, PIK3IP1, PTGDS, SPARCL1
Column: 40478_2022_1398_MOESM7_ESM.xlsx-Significant_proteins-Unnamed_10

Genes (10): A2M, AGT, CNTN2, CPQ, CTSZ, DKK3, FN1, HEXB, MAN2B1, SERPING1
Column: 40478_2022_1398_MOESM7_ESM.xlsx-Significant_proteins-Unnamed_12

Genes (13): ANXA2, ANXA5, ATP5F1A, ATP5F1B, CALM3, CFL1, DCN, GPX3, ITIH1, ITIH4, LGALS1, LMNA, LUM
Column: 40478_2022_1398_MOESM7_ESM.xlsx-Significant_proteins-Unnamed_13

Genes (384): ACE, ACHE, ADAM22, ADAM23, ADGRB1, ADGRB2, ADGRB3, ADGRL1, ADGRL3, AGRN, AJAP1, ALCAM, ALDOA, ALDOB, ALDOC, AP2B1, APLP1, APLP2, APP, ARMH4, ART3, ASPH, ATP1B2, ATP6AP1, ATP6AP2, B3GALNT1, B3GNT2, B4GALT1, B4GALT5, B4GAT1, BASP1, BCAN, BDNF, BGLAP, BLMH, BPNT2, BSG, BTD, C11orf87, C16orf89, CACNA2D1, CADM2, CADM3, CALM1, CALR, CALY, CAMK2A, CAMK2D, CANT1, CANX, CCDC126, CD44, CD99L2, CDH13, CDH18, CDH2, CDH4, CDH6, CENPF, CGREF1, CHGA, CHI3L1, CHL1, CHRD, CHST10, CLASRP, CLSTN1, CLSTN3, CLU, CNTN3, CNTN4, CNTNAP2, COL6A1, COLEC12, COTL1, CPD, CRELD1, CRTAC1, CRYM, CSF1, CST3, CSTB, CTSK, CTSL, CTSV, CUTA, CYCS, DAG1, DBI, DDAH1, DGCR2, DLD, DNAJC3, DNER, DPP10, DPP6, DPT, DPYSL2, DTD1, ECM2, EDIL3, EFNA3, EFNB2, ENDOD1, ENO1, ENO2, ENPP4, EPHA10, EPHA4, EPHA5, EPHB6, EXTL2, FABP3, FAIM2, FBLN7, FKBP1A, FRZB, FSTL4, FTH1, GALNT7, GAP43, GAPDH, GAPDHS, GAS6, GDA, GDI1, GFRA2, GGCT, GLA, GLO1, GLRX, GM2A, GMFB, GMFG, GOLM2, GOT1, GOT2, GPI, GRIA4, GSS, HEG1, HEPACAM, HFE, HJV, HLA-G, HPRT1, HS6ST2, HS6ST3, HSP90B1, HSPA8, HSPA9, HSPE1, HTRA1, HYOU1, ICAM5, IDS, IFNAR2, IGFBP5, IGSF8, IL6ST, IMPA1, KLK6, L1CAM, LAIR1, LAIR2, LAMP1, LAMP2, LDHA, LDHAL6A, LDHB, LDHC, LFNG, LMAN1, LMAN2, LPL, LRP1, LRRC4, LRRC4B, LRTM2, LSAMP, MAG, MAN2A2, MANEAL, MANSC1, MAPT, MARCKS, MDH1, MDH2, MEGF10, MEGF8, MGAT1, MGAT3, MGAT5, MIA3, MIF, MINPP1, MLEC, MMP11, MMP2, MOG, MT1A, MT1G, MT1H, MT1X, MT2A, MT3, NAXE, NBL1, NCAM1, NCAM2, NCAN, NDRG2, NDRG4, NEDD8, NEFL, NEGR1, NEO1, NFASC, NICOL1, NLGN1, NPC2, NPEPPS, NPPC, NPTN, NPTX1, NRCAM, NRGN, NRN1, NRXN1, NRXN3, NSF, NSG1, NUTF2, NXPH1, OAF, OLFML3, OMD, OMG, OPCML, PALM, PAM, PAPLN, PARK7, PCDH1, PCDH10, PCDH7, PCDH8, PCDH9, PCDHAC2, PCMT1, PCSK1N, PDGFA, PDIA6, PEA15, PEBP1, PGAM4, PGK1, PGK2, PGM1, PHLDB3, PIANP, PITHD1, PKM, PLD3, PLD4, PLXDC2, PLXNA2, PMP2, PNOC, POMGNT1, PPIA, PPIAL4A, PPIAL4C, PPIAL4D, PPIAL4E, PPIAL4G, PRDX1, PRKCSH, PRNP, PRRT2, PRRT3, PSAP, PTPRF, PTPRN2, PTPRS, PTPRZ1, RAD23B, RGMA, RGMB, RIDA, RMDN3, RNASE6, ROBO1, RPS27A, RTN1, S100A1, SCG2, SCG3, SCG5, SCN3B, SCN4B, SEC62, SEMA3A, SEMA4B, SEMA6D, SEMA7A, SERPINI1, SEZ6L, SEZ6L2, SGCE, SH3BGRL, SH3BGRL3, SHISA4, SHISA5, SIRPB1, SKP1, SLC39A10, SLIT1, SLITRK1, SMOC1, SNCA, SNCG, SOD1, SOD2, SORCS1, SORCS2, SORCS3, SORT1, SPOCK1, SPOCK2, SPOCK3, SPON1, SPP1, ST6GAL2, ST8SIA3, STK31, STMN1, STMN2, STMN4, SULF2, SUSD5, SYT1, SYT2, TAC3, TAFA5, TAGLN3, TALDO1, TBCA, TEX15, TGFBR2, THBS4, TMEFF1, TMEM132A, TMEM132C, TMSB10, TMSB4X, TMSB4Y, TNFRSF1A, TNFRSF21, TPD52, TPI1, TXN, TYRO3, UBA52, UBB, UBC, UBE2V1, UCHL1, UNC5C, UNC5D, VAMP1, VAMP2, VAMP3, VAPA, VSIG4, VSTM2A, WBP2, WDR11, WFIKKN2, XXYLT1, YWHAB, YWHAE, YWHAH, YWHAZ
Column: 40478_2022_1398_MOESM7_ESM.xlsx-Significant_proteins-Unnamed_15

Genes (14): A2M, AGT, CNTN1, CPQ, CTSB, CTSZ, DKK3, FN1, HEXB, MAN2B1, PIK3IP1, PTGDS, SERPING1, SPARCL1
Column: 40478_2022_1398_MOESM7_ESM.xlsx-Significant_proteins-Unnamed_20

Genes (15): AMBP, ANXA2, ATP5F1A, ATP5F1B, CALM3, CFL1, CKB, DCN, GPX3, HSPA5, ITIH1, ITIH4, LGALS1, LMNA, LUM
Column: 40478_2022_1398_MOESM7_ESM.xlsx-Significant_proteins-Unnamed_21

Genes (13): ABI3BP, CPB2, FLNA, GPLD1, HSPA1A, HSPA6, KNG1, MYRF, OVCH2, PON1, PRAP1, S100A6, SERPINA4
Column: 40478_2022_1398_MOESM7_ESM.xlsx-Significant_proteins-Unnamed_22

Genes (220): ADCYAP1, ADGRB2, ADGRB3, ADGRL3, AJAP1, ALCAM, ALDOA, ALDOC, AP2B1, APLP1, APLP2, APP, ARMH4, ATP1B2, ATP6AP2, B4GAT1, BASP1, BCAN, BPNT2, BTD, CA11, CACNA2D1, CACNA2D3, CALR, CAMK2A, CAMK2B, CAMK2D, CAMK2G, CANT1, CBLN4, CD44, CD99L2, CDH13, CDH2, CELSR2, CGREF1, CHGA, CHI3L1, CHL1, CHRD, CLSTN1, CLSTN3, CNTNAP2, COTL1, CPD, CPE, CRTAC1, CRYM, CSF1, CTSK, CTSV, CYCS, DAG1, DBI, DDAH1, DIPK2B, DPP10, DPP6, DPP7, DTD1, EFNA3, ENDOD1, ENO2, ENPP5, EPDR1, EPHA4, EPHB6, EXTL2, FAIM2, FBLN2, FBLN7, FCGR3A, FGFR2, FUCA1, GALNS, GAP43, GASK1B, GDA, GDI1, GFRA2, GMFB, GOT1, GOT2, GRIA4, GSN, GSR, GSS, HK1, HPRT1, HS6ST3, HYOU1, ICAM5, IL18BP, IL1RAPL1, IL6ST, IMPA1, ISLR2, KIAA0319, KIAA1549L, KLK6, L1CAM, LAIR1, LAIR2, LAMP1, LAMP2, LAMP5, LDHA, LDHAL6A, LDHB, LDHC, LINGO1, LRP1, LRP11, LRTM2, LUZP2, MANSC1, MAPT, MARCKS, MDH1, MDH2, MEGF10, MELTF, MGAT5, MIF, MSLN, MT1A, MT1G, MT1H, MT1X, MT2A, NAXE, NCAN, NDRG4, NEGR1, NEO1, NFASC, NICOL1, NOTCH1, NPTN, NPTX1, NRCAM, NRGN, NRN1, NRXN1, NRXN3, NTNG1, NUTF2, NXPH2, OLFM1, OLFML3, OMG, PALM, PAM, PARK7, PCDH10, PCDH8, PCDH9, PCDHGC3, PCSK5, PEBP1, PHLDB3, PKM, PLD3, PLXDC2, PLXNA2, POMGNT1, PRKCSH, PRRT2, PSAP, PTN, PTPRG, PTPRZ1, QDPR, QPCT, RGMA, RGMB, RPS27A, RTN4RL2, SCN2B, SEMA4B, SEMA6D, SEMA7A, SERPINI1, SEZ6L, SEZ6L2, SIL1, SKP1, SLC39A10, SLIT1, SLITRK1, SMOC1, SOD1, SOD2, SORCS2, SORCS3, SPOCK2, SPON1, SPP1, ST8SIA3, STK31, STMN1, STMN2, SUSD5, SYT1, SYT2, TAGLN3, TEX15, TGFBR2, TMEM132A, TMEM132C, TNFRSF21, TPD52, TYRO3, UBA52, UBB, UBC, VSTM2A, YIPF3, YWHAE, YWHAH
Column: 40478_2022_1398_MOESM7_ESM.xlsx-Significant_proteins-Unnamed_23

Genes (20): AGT, APLP1, CNTN1, CNTN2, COL1A1, ECM1, FAM3C, FBLN1, FN1, GM2A, GSN, HSPG2, LSAMP, NBL1, NPPC, NUCB1, PLTP, SERPING1, SPARCL1, VTN
Column: 40478_2022_1398_MOESM7_ESM.xlsx-Significant_proteins-Unnamed_28

Genes (7): APOA1, APOA2, APOA4, CALM3, CFL1, EGFR, KLKB1
Column: 40478_2022_1398_MOESM7_ESM.xlsx-Significant_proteins-Unnamed_29; 40478_2022_1398_MOESM7_ESM.xlsx-Significant_proteins-Unnamed_37

Genes (153): ALDOA, ALDOC, AP2B1, APLP2, APP, ATOX1, BASP1, BLMH, CALM1, CAMK2A, CAMK2D, CD44, CHI3L1, CHRD, COL15A1, COLEC12, COTL1, CPLX2, CSTB, CXCL16, DBI, DDAH1, DLD, ECM2, EFEMP1, EMILIN1, ENO1, ENO2, EPDR1, FABP3, FABP7, FBLN7, FCGR3A, FCGR3B, FKBP1A, FRZB, GAP43, GAPDHS, GDA, GDI1, GGCT, GLRX, GMFB, GMFG, GOT2, GPI, GSR, GSS, HK1, HPRT1, HSPA8, HSPA9, HSPE1, HTRA1, IMPA1, KCTD12, L1CAM, LAIR1, LAIR2, LAMP1, LAMP2, LDHA, LDHAL6A, LDHB, LDHC, LIPA, LMAN1, LRP1, MAG, MAPT, MARCKS, MASP1, MDH1, MDH2, MGAT5, MIA3, MIF, MMP14, NAXE, NDRG4, NEFL, NPC2, NRGN, NUTF2, OMD, PALM, PARK7, PCSK1N, PEBP1, PGAM4, PGK1, PGK2, PKM, PLD3, PLXDC2, PLXNA2, PMP2, PPIAL4A, PPIAL4C, PPIAL4D, PPIAL4E, PPIAL4G, PRRT2, PTN, RNASET2, RPS27A, RTN1, SH3BGRL, SH3BGRL3, SHISA4, SMOC1, SNCG, SOD1, SOD2, SORCS2, SPOCK2, SPON1, SPP1, ST8SIA3, STMN1, STMN2, STX12, SYT1, SYT2, TAGLN3, TBCA, THBS4, TK2, TMEM132A, TMSB10, TMSB4X, TMSB4Y, TNFRSF1A, TPD52, TPI1, TXN, UBA52, UBB, UBC, UBE2N, UBE2V1, UCHL1, VAPA, VAPB, VASN, VSIG4, WBP2, WDR11, YWHAB, YWHAE, YWHAG, YWHAH, YWHAZ
Column: 40478_2022_1398_MOESM7_ESM.xlsx-Significant_proteins-Unnamed_31

Genes (10): APLP1, CNTN1, CYCS, FAM3C, GM2A, GOT1, LSAMP, NBL1, NPPC, SPARCL1
Column: 40478_2022_1398_MOESM7_ESM.xlsx-Significant_proteins-Unnamed_34

Genes (12): AGT, CNTN2, COL1A1, ECM1, FBLN1, FN1, GSN, HSPG2, NUCB1, PLTP, SERPING1, VTN
Column: 40478_2022_1398_MOESM7_ESM.xlsx-Significant_proteins-Unnamed_36

Genes (382): ACE, ACHE, ADAM22, ADAM23, ADGRB1, ADGRB2, ADGRB3, ADGRL1, ADGRL3, AGRN, AJAP1, ALCAM, ALDOA, ALDOB, ALDOC, AP2B1, APLP2, APP, ARMH4, ART3, ASPH, ATP1B2, ATP6AP1, ATP6AP2, B3GALNT1, B3GNT2, B4GALT1, B4GALT5, B4GAT1, BASP1, BCAN, BDNF, BGLAP, BLMH, BPNT2, BSG, BTD, C11orf87, C16orf89, CACNA2D1, CADM2, CADM3, CALM1, CALR, CALY, CAMK2A, CAMK2D, CANT1, CANX, CCDC126, CD44, CD99L2, CDH13, CDH18, CDH2, CDH4, CDH6, CENPF, CGREF1, CHGA, CHI3L1, CHL1, CHRD, CHST10, CLASRP, CLSTN1, CLSTN3, CLU, CNTN3, CNTN4, CNTNAP2, COL6A1, COLEC12, COTL1, CPD, CRELD1, CRTAC1, CRYM, CSF1, CST3, CSTB, CTSK, CTSL, CTSV, CUTA, DAG1, DBI, DDAH1, DGCR2, DLD, DNAJC3, DNER, DPP10, DPP6, DPT, DPYSL2, DTD1, ECM2, EDIL3, EFNA3, EFNB2, ENDOD1, ENO1, ENO2, ENPP4, EPHA10, EPHA4, EPHA5, EPHB6, EXTL2, FABP3, FAIM2, FBLN7, FKBP1A, FRZB, FSTL4, FTH1, GALNT7, GAP43, GAPDH, GAPDHS, GAS6, GDA, GDI1, GFRA2, GGCT, GLA, GLO1, GLRX, GMFB, GMFG, GOLM2, GOT2, GPI, GRIA4, GSS, HEG1, HEPACAM, HFE, HJV, HLA-G, HPRT1, HS6ST2, HS6ST3, HSP90B1, HSPA5, HSPA8, HSPA9, HSPE1, HTRA1, HYOU1, ICAM5, IDS, IFNAR2, IGFBP5, IGSF8, IL6ST, IMPA1, KLK6, L1CAM, LAIR1, LAIR2, LAMP1, LAMP2, LDHA, LDHAL6A, LDHB, LDHC, LFNG, LMAN1, LMAN2, LPL, LRP1, LRRC4, LRRC4B, LRTM2, MAG, MAN2A2, MANEAL, MANSC1, MAPT, MARCKS, MDH1, MDH2, MEGF10, MEGF8, MGAT1, MGAT3, MGAT5, MIA3, MIF, MINPP1, MLEC, MMP11, MMP2, MOG, MT1A, MT1G, MT1H, MT1X, MT2A, MT3, NAXE, NCAM1, NCAM2, NCAN, NDRG2, NDRG4, NEDD8, NEFL, NEGR1, NELL2, NEO1, NFASC, NICOL1, NLGN1, NPC2, NPEPPS, NPTN, NPTX1, NRCAM, NRGN, NRN1, NRXN1, NRXN3, NSF, NSG1, NTM, NUTF2, NXPH1, OAF, OLFML3, OMD, OMG, OPCML, PALM, PAM, PAPLN, PARK7, PCDH1, PCDH10, PCDH7, PCDH8, PCDH9, PCDHAC2, PCMT1, PCSK1N, PDGFA, PDIA3, PDIA6, PEA15, PEBP1, PGAM4, PGK1, PGK2, PGM1, PHLDB3, PIANP, PIK3IP1, PITHD1, PKM, PLD3, PLD4, PLXDC2, PLXNA2, PMP2, PNOC, POMGNT1, PPIAL4A, PPIAL4C, PPIAL4D, PPIAL4E, PPIAL4G, PRDX1, PRKCSH, PRNP, PRRT2, PRRT3, PSAP, PTGDS, PTPRF, PTPRN2, PTPRS, PTPRZ1, RAD23B, RGMA, RGMB, RIDA, RMDN3, RNASE6, ROBO1, RPS27A, RTN1, S100A1, SCG2, SCG3, SCG5, SCN3B, SCN4B, SEC62, SEMA3A, SEMA4B, SEMA6D, SEMA7A, SERPINI1, SEZ6L, SEZ6L2, SGCE, SH3BGRL, SH3BGRL3, SHISA4, SHISA5, SIRPB1, SKP1, SLC39A10, SLIT1, SLITRK1, SMOC1, SNCA, SNCG, SOD1, SOD2, SORCS1, SORCS2, SORCS3, SORT1, SPOCK1, SPOCK2, SPOCK3, SPON1, SPP1, ST6GAL2, ST8SIA3, STK31, STMN1, STMN2, STMN4, SULF2, SUSD5, SYT1, SYT2, TAC3, TAFA5, TAGLN3, TALDO1, TBCA, TEX15, TGFBR2, THBS4, TMEFF1, TMEM132A, TMEM132C, TMSB10, TMSB4X, TMSB4Y, TNFRSF1A, TNFRSF21, TPD52, TPI1, TXN, TYRO3, UBA52, UBB, UBC, UBE2V1, UCHL1, UNC5C, UNC5D, VAMP1, VAMP2, VAMP3, VAPA, VSIG4, VSTM2A, WBP2, WDR11, WFIKKN2, XXYLT1, YWHAB, YWHAE, YWHAH, YWHAZ
Column: 40478_2022_1398_MOESM7_ESM.xlsx-Significant_proteins-Unnamed_39

Genes (6): APLP1, CNTN2, CYCS, FAM3C, GOT1, GSN
Column: 40478_2022_1398_MOESM7_ESM.xlsx-Significant_proteins-Unnamed_42

Genes (16): AGT, CNTN1, COL1A1, ECM1, FBLN1, FN1, GM2A, HSPG2, LSAMP, NBL1, NPPC, NUCB1, PLTP, SERPING1, SPARCL1, VTN
Column: 40478_2022_1398_MOESM7_ESM.xlsx-Significant_proteins-Unnamed_44

Genes (10): APOA1, APOA2, APOA4, CALM3, CFL1, CKB, CTSB, EGFR, KLKB1, PPIA
Column: 40478_2022_1398_MOESM7_ESM.xlsx-Significant_proteins-Unnamed_45

Genes (14): ABI3BP, ANXA5, CPB2, FLNA, GPLD1, HSPA1A, HSPA6, KNG1, MYRF, OVCH2, PON1, PRAP1, S100A6, SERPINA4
Column: 40478_2022_1398_MOESM7_ESM.xlsx-Significant_proteins-Unnamed_46

Genes (219): ADCYAP1, ADGRB2, ADGRB3, ADGRL3, AJAP1, ALCAM, ALDOA, ALDOC, AP2B1, APLP2, APP, ARMH4, ATP1B2, ATP6AP2, B4GAT1, BASP1, BCAN, BPNT2, BTD, CA11, CACNA2D1, CACNA2D3, CALR, CAMK2A, CAMK2B, CAMK2D, CAMK2G, CANT1, CBLN4, CD44, CD99L2, CDH13, CDH2, CELSR2, CGREF1, CHGA, CHI3L1, CHL1, CHRD, CLSTN1, CLSTN3, CNTNAP2, COTL1, CPD, CPE, CRTAC1, CRYM, CSF1, CTSK, CTSV, DAG1, DBI, DDAH1, DIPK2B, DPP10, DPP6, DPP7, DTD1, EFNA3, ENDOD1, ENO2, ENPP5, EPDR1, EPHA4, EPHB6, EXTL2, FAIM2, FBLN2, FBLN7, FCGR3A, FGFR2, FUCA1, GALNS, GAP43, GASK1B, GDA, GDI1, GFRA2, GMFB, GOT2, GRIA4, GSR, GSS, HK1, HPRT1, HS6ST3, HYOU1, ICAM5, IL18BP, IL1RAPL1, IL6ST, IMPA1, ISLR2, KIAA0319, KIAA1549L, KLK6, L1CAM, LAIR1, LAIR2, LAMP1, LAMP2, LAMP5, LDHA, LDHAL6A, LDHB, LDHC, LINGO1, LRP1, LRP11, LRTM2, LUZP2, MANSC1, MAPT, MARCKS, MDH1, MDH2, MEGF10, MELTF, MGAT5, MIF, MSLN, MT1A, MT1G, MT1H, MT1X, MT2A, NAXE, NCAN, NDRG4, NEGR1, NELL2, NEO1, NFASC, NICOL1, NOTCH1, NPTN, NPTX1, NRCAM, NRGN, NRN1, NRXN1, NRXN3, NTM, NTNG1, NUTF2, NXPH2, OLFM1, OLFML3, OMG, PALM, PAM, PARK7, PCDH10, PCDH8, PCDH9, PCDHGC3, PCSK5, PDIA3, PEBP1, PHLDB3, PKM, PLD3, PLXDC2, PLXNA2, POMGNT1, PRKCSH, PRRT2, PSAP, PTN, PTPRG, PTPRZ1, QDPR, QPCT, RGMA, RGMB, RPS27A, RTN4RL2, SCN2B, SEMA4B, SEMA6D, SEMA7A, SERPINI1, SEZ6L, SEZ6L2, SIL1, SKP1, SLC39A10, SLIT1, SLITRK1, SMOC1, SOD1, SOD2, SORCS2, SORCS3, SPOCK2, SPON1, SPP1, ST8SIA3, STK31, STMN1, STMN2, SUSD5, SYT1, SYT2, TAGLN3, TEX15, TGFBR2, TMEM132A, TMEM132C, TNFRSF21, TPD52, TYRO3, UBA52, UBB, UBC, VSTM2A, YIPF3, YWHAE, YWHAH
Column: 40478_2022_1398_MOESM7_ESM.xlsx-Significant_proteins-Unnamed_47

Paper: PMC9254429 (part 4 of 4)
